Paper: PMC5572329
Source: Rummagene, which extracts columns of genes from supplementary tables. Genes are given as human symbols even where the study used another organism, and not in the table's order.

Column: fimmu-08-01008.nxml--Unnamed_0
Caption: of the antigen-specific T cell responses detected and the rate of responders to the RTS,S/AS0**1**  Comparison of proportion of positive CD4+ T cell responses to CSP and hepatitis B surface antigen (HBsAg) between RTS,S/AS01E and comparator vaccinees 1-month post-third vaccinationFunctional markeraIFN-γIL-2TNF-αCD154IL-4IL-2 or TNF-α or CD154IL-21IL-10IL-13IL-17
Genes (6): CD40LG, IL13, IL10, IL4, IL2, IL17A
